Gene lists read by software from the paper's tables and supplementary files (Rummagene). Names were converted to human gene symbols, whatever the organism studied; row order is not kept.

Genes (619): AARS1 AASDHPPT ABCF2 ABCF3 ABHD12 ACACA ACAD9 ACBD3 ACLY ACOT9 ACP1 ACSL1 ACSL3 ACSL5 ACTA2 ACTG1 ADRM1 AFG3L2 AGK AHSA1 AIFM1 AIP AKAP8L ALDH1B1 ALDH3A2 ALDOA ANAPC7 ANKMY2 ANKRD13A ANKRD36C ANXA1 ANXA2 AP1B1 AP2B1 AP3B1 AP3M1 ARAF ARCN1 ARF3 ARF4 ARFGAP1 ARFGEF3 ARFIP1 ARHGAP22 ARIH1 ARIH2 ARK2N ARL1 ARMC6 ASNS ASRGL1 ATAD3A ATP1A1 ATP2A1 ATP2A2 ATP5F1A ATP5F1B ATP5F1C ATP6V1A ATXN10 AURKA AZGP1 BABAM2 BAG2 BAG3 BAG4 BAG5 BBS7 BCCIP BCKDHB BLMH BRAT1 BSG BZW2 C1QBP CACYBP CAD CAMK2D CAND1 CAND2 CAPN1 CAPZA1 CAPZB CAT CCT2 CCT3 CCT4 CCT5 CCT6A CCT6B CCT7 CCT8 CDC37 CDC42EP1 CDIPT CDK1 CDK4 CDKAL1 CDSN CEP290 CFL1 CKAP4 CKAP5 CKB CLASP2 CLNS1A CLPX CNP COPG1 COPS2 COPS3 COPS4 COPS5 COPS7A COPZ1 COQ8A CPNE1 CPNE3 CPSF3 CPT1A CPVL CSE1L CTNND1 CTPS1 CWC22 CYC1 DARS1 DCAF1 DCAF7 DCAF8 DDB1 DDI2 DDX17 DDX20 DDX39A DDX3X DDX3Y DDX5 DGKE DHX15 DHX30 DHX36 DHX40 DICER1 DIS3 DLD DNAAF10 DNAAF5 DNAJA1 DNAJA2 DNAJA3 DNAJB1 DNAJB11 DNAJB12 DNAJB14 DNAJB2 DNAJB4 DNAJB5 DNAJB6 DNAJB8 DNAJC10 DNAJC7 DNM2 DPM1 DRG1 DSG2 DUSP9 ECD ECH1 ECPAS EEF1A1 EEF1B2 EEF1G EEF2 EFTUD2 EGLN1 EIF2B3 EIF2B5 EIF2S3B EIF3I EIF4A1 EIF4A2 EIF6 ELP1 EMD ENO1 ENO3 EPDR1 ERBIN ESYT1 ETFA FAF1 FAF2 FAM114A2 FAM199X FAR1 FARP2 FARSA FASN FECH FIGNL1 FKBP4 FKBP5 FKBP8 FLNB FN3K FN3KRP FTSJ1 GALK1 GANAB GAPDH GCDH GCN1 GDI2 GEMIN4 GFM1 GFPT1 GGCT GLMN GLRX3 GNAI2 GNAI3 GNAS GPD2 GPS1 GPX8 GRWD1 GSR H2AC12 H2BC3 H4C1 HACD3 HACL2 HADHA HAL HAT1 HAUS6 HAX1 HBS1L HDAC2 HEATR3 HECTD1 HERC4 HGH1 HNRNPCL2 HNRNPF HNRNPH1 HNRNPH2 HNRNPK HNRNPM HNRNPU HPRT1 HPS6 HSD17B12 HSDL2 HSP90AA1 HSP90AB1 HSP90B1 HSPA1B HSPA1L HSPA2 HSPA4 HSPA4L HSPA5 HSPA6 HSPA8 HSPA9 HSPB1 HSPBP1 HSPD1 HSPH1 IARS1 IDE IFT56 ILF2 IMPDH2 IPO4 IPO5 IPO7 IPO8 IPO9 IRAK1 ISYNA1 JCHAIN KBTBD6 KBTBD7 KHSRP KIFBP KPNA2 KPNB1 LAGE3 LANCL2 LARS1 LDHA LDHB LONP2 LPCAT1 LRPPRC LRRC1 LRRC59 LYZ MAGED1 MAGED2 MAIP1 MAT2A MATR3 MCCC1 MCCC2 MCM3 MCM5 MCM7 MCMBP MLF2 MMS19 MON2 MRPS27 MRPS9 MSH6 MTHFD1 MTHFD1L MTHFD2 MTHFR MTR MYO1D NAP1L1 NAP1L4 NCDN NDUFS1 NDUFS3 NELFB NOTCH2 NPEPPS NSUN2 NTPCR NUBP2 NUDC NUP155 NUP62 OCLN PAICS PARK7 PC PCBP1 PCBP2 PCBP3 PCCA PCCB PCNA PCYOX1 PCYT1B PDCD2 PDHA1 PDIA6 PDP1 PELO PEX1 PFAS PFDN1 PFDN2 PFDN4 PFDN5 PFKM PFKP PHB1 PHB2 PHGDH PIH1D1 PIP PJA2 PKM PKMYT1 PLD2 PLEKHG4 POLA2 POLD1 POLR2B POLR2C POLR2E PON2 PPA1 PPM1A PPM1F PPM1G PPP1CA PPP1R15B PPP2CA PPP2R1A PPP2R2A PPP2R5E PPP5C PPP6C PPP6R1 PPP6R3 PPT1 PRDX1 PRDX2 PRDX3 PRDX4 PRDX6 PRICKLE3 PRKAG1 PRKCA PRKCI PRKDC PRMT3 PRMT5 PRPF19 PRPF8 PRPH PRPS1 PRPS1L1 PRPSAP1 PRSS2 PRSS3 PSMA3 PSMA6 PSMA7 PSMB1 PSMB2 PSMB3 PSMC1 PSMC2 PSMC3 PSMC4 PSMC5 PSMC6 PSMD1 PSMD11 PSMD13 PSMD14 PSMD2 PSMD3 PSMD4 PSMD6 PSMD9 PTGES3 PTPMT1 PTPN1 PYCR3 QTRT2 RAB14 RAB5C RACK1 RAD18 RAE1 RAF1 RARS1 RBBP4 RBBP7 RCC2 RCN1 RCN2 RETREG3 RFC2 RHOT1 RHOT2 RNASEL RNH1 RPAP3 RPL10 RPL11 RPL12 RPL13 RPL14 RPL17 RPL18 RPL22 RPL24 RPL27 RPL27A RPL6 RPL7 RPL7A RPLP0 RPN1 RPS14 RPS16 RPS18 RPS2 RPS24 RPS26 RPS27 RPS3 RPS4X RPS7 RPS8 RPS9 RPSA RTKN RUVBL1 RUVBL2 SAAL1 SBSN SCO2 SERBP1 SERPINH1 SF3B3 SIRT1 SKIC2 SKIC3 SKP1 SLC16A1 SLC1A5 SLC25A1 SLC25A11 SLC25A12 SLC25A13 SLC25A22 SLC25A3 SLC25A4 SLC25A5 SLC25A6 SLC27A4 SLC39A14 SLC3A2 SLC7A5 SLFN11 SMAD9 SMARCC1 SMC1A SMC2 SMUG1 SNRPB SPAG1 SPTLC1 SQSTM1 SRPRA SRRT SSR1 SSR4 SSRP1 ST13 STIM1 STIP1 STK25 STOML2 STUB1 SUGT1 SYNCRIP TARBP2 TARDBP TARS1 TARS2 TBC1D15 TBC1D4 TBK1 TBR1 TCP1 TECR TELO2 TEX264 TIMM50 TMEM165 TMEM33 TMPO TMX3 TNPO1 TOMM34 TOMM70 TRIM25 TRIM32 TRIP12 TRIP13 TSHZ3 TTC1 TTC12 TTC4 TTI1 TUBA1B TUBA1C TUBA3C TUBA4A TUBAL3 TUBB TUBB2A TUBB2B TUBB3 TUBB4A TUBB4B TUBB6 TUFM TXN UBA1 UBA52 UBE2O UBXN1 UBXN7 UGDH UGGT1 UMPS UNC45A UPF1 URI1 USP11 USP14 USP19 USP7 USP9X UXT VAPB VBP1 VCP VDAC2 VIM XPO1 XPO5 XPOT XRCC6 YBX1 YBX3 YME1L1 YTHDF2 YWHAE YWHAQ YWHAZ ZFP36L2 ZNF622 ZNG1A ZSWIM8
Column: mmc1.xlsx-PLD2_Experiment_1-Gene_Symbol
Caption: Supplemental Table S1Complete peptide identification list for human PLDs and PA-based MS experiments

Genes (363): AAR2 AASDHPPT ABCF2 ACACA ACLY ACOT9 ACTA2 ACTG1 AFG3L2 AGK AHSA1 AIFM1 AIP ALDH1B1 ALDH3A2 ANAPC5 ANKMY2 ANKRD13A ANXA2 ARAF ARF4 ARL1 ASNS ATAD3A ATP1A1 ATP2A1 ATP2A2 ATP5F1A ATP5F1B ATP5F1C ATP6V1A BAG1 BAG2 BAG3 BAG4 BAG5 BAG6 BCCIP C1QBP CACYBP CAD CAND1 CCDC47 CCT2 CCT3 CCT4 CCT5 CCT6A CCT7 CCT8 CDC37 CDC42EP1 CDK4 CFL1 CKAP4 CKB CLPB CLPX CLU CNP COPS4 COQ8A CPNE1 CPT1A CPVL CTPS1 DDB1 DDI2 DDX17 DDX3Y DDX5 DGKE DHX40 DNAAF10 DNAJA1 DNAJA2 DNAJA3 DNAJB1 DNAJB11 DNAJB12 DNAJB14 DNAJB2 DNAJB4 DNAJB5 DNAJB6 DNAJB8 DNAJC7 DPM1 DUSP9 ECD EEF1A1 EEF1G EEF2 EGLN1 EIF2B3 EIF2S3B EIF3G EIF4A2 EMD ENO1 ENO3 EPDR1 ESYT1 EXD2 FAF2 FAR1 FARSA FASN FIGNL1 FKBP4 FKBP5 FKBP8 FN3K GALK1 GAPDH GET4 GLUD1 GMPS GPX8 H2AC12 H2BC3 H4C1 HACD3 HACL2 HAT1 HERC4 HNRNPF HNRNPH1 HNRNPH2 HNRNPK HNRNPR HNRNPU HSDL2 HSP90AA1 HSP90AB1 HSP90B1 HSPA1B HSPA1L HSPA2 HSPA4 HSPA4L HSPA5 HSPA8 HSPA9 HSPB1 HSPBP1 HSPD1 HSPH1 IFT56 ILF2 IMPDH2 IPO4 IPO7 IPO9 ISYNA1 KHSRP KIFBP KPNA2 KPNB1 LARP4 LDHB LPCAT1 LRRC1 MAGED1 MAGED2 MAT2A MCCC1 MCCC2 MCM3 MCM7 MCMBP MSH6 MTHFD1 MTHFD2 MTPAP MTR NAP1L1 NAP1L4 NDUFA9 NDUFS2 NDUFS3 NSUN2 NTPCR NUBP2 NUDC NUP43 NUP62 OLA1 PASK PC PCBP1 PCBP2 PCCA PCCB PCNA PDCD2 PELO PFAS PFDN1 PFDN2 PFDN5 PFKP PHB2 PHGDH PIH1D1 PIP PJA1 PKM PLD2 POLA2 POLD1 POLR2B POLR2E PON2 PPM1F PPM1G PPP2CA PPP2R1A PPP2R1B PPP2R2A PPP2R5D PPP5C PPP6R1 PPP6R3 PRDX1 PRDX2 PRKDC PRMT5 PRPS1 PRPSAP1 PRSS2 PRSS3 PSMA6 PSMA7 PSMA8 PSMC1 PSMC2 PSMC3 PSMC5 PSMC6 PSMD1 PSMD11 PSMD12 PSMD14 PSMD2 PSMD3 PSMD7 PTBP1 PTGES3 PTPMT1 PTPN1 RACK1 RBBP4 RBBP7 RCN1 RCN2 RETREG3 RHOT1 RHOT2 RNH1 RPAP3 RPL11 RPL14 RPL17 RPL18 RPL24 RPL27 RPL6 RPL7 RPLP0 RPN1 RPS14 RPS16 RPS18 RPS2 RPS27 RPS3 RPS3A RPS4X RPS4Y1 RPS7 RPS8 RTKN RUVBL1 RUVBL2 SDF4 SERBP1 SERPINH1 SLC16A1 SLC1A5 SLC25A1 SLC25A12 SLC25A13 SLC25A22 SLC25A3 SLC25A40 SLC25A5 SLC25A6 SLC27A4 SLC3A2 SLFN11 SMC1A SPAG1 SPTLC1 SPTLC2 SQSTM1 SRPRA ST13 STIP1 STK25 STOML2 STUB1 STX17 SUGT1 SYNCRIP TARDBP TARS2 TBR1 TCP1 THTPA TIMM50 TMEM165 TMEM33 TMPO TMX3 TOMM34 TOMM70 TRIM32 TRIP13 TTC1 TTC4 TUBA1B TUBA1C TUBA3C TUBAL3 TUBB TUBB2A TUBB2B TUBB3 TUBB4A TUBB4B TUBB6 TUFM TXN UBA1 UBA52 UBXN1 UGDH UGGT1 UMPS UNC45A URI1 USP11 USP7 VBP1 VCP VIM XPO1 XPO5 XPOT YME1L1 YTHDF2 ZNG1A
Column: mmc1.xlsx-PLD2_Experiment_2-Gene_Symbol
Caption: Supplemental Table S1Complete peptide identification list for human PLDs and PA-based MS experiments

Genes (603): AAAS AAR2 AARS1 ABCE1 ABHD12 ACOT9 ACP1 ACSL1 ACSL3 ACTA2 ACTG1 ADAM10 ADAM15 ADCK1 AGK AGPAT1 AGPAT2 AHSA1 AIFM1 ALDH18A1 ALDH1B1 ALDH3A2 ALG1 ALG11 ALG5 ANKLE2 ANXA2 APH1A APMAP ARCN1 ARFIP1 ARL1 ARMC10 ARMC6 ARSA ASPH ATAD3A ATP12A ATP1A1 ATP1B1 ATP2A1 ATP2A2 ATP2B4 ATP2C1 ATP5F1A ATP5F1B ATP5F1C ATP5MK ATP6V1A ATP6V1H ATXN10 AUP1 AZGP1 B3GALNT2 B3GAT3 B4GAT1 BCAP31 BLMH BRAT1 BSG BZW1 BZW2 C1QBP C1QL1 C6orf89 CALR CAND1 CAND2 CANX CCDC47 CCPG1 CCT2 CCT3 CCT4 CCT6A CCT7 CCT8 CD63 CDC50A CDIPT CDK4 CDKAL1 CDSN CEPT1 CERS1 CERS6 CFL1 CHCHD3 CHP1 CHPF CHPF2 CHST14 CIP2A CKAP4 CLCC1 CLGN CLN6 CLNS1A CLPTM1L CLTC CLU CNIH4 CNP CNPY3 CNTNAP3 COMT COPA COPB1 COPB2 COPE COPG1 COPG2 COX15 COXFA4 CPT1A CPVL CSE1L CTPS1 CUL3 CYB5D2 DCUN1D5 DDOST DDX17 DDX39A DERL1 DERL2 DGKE DHCR24 DHCR7 DHRS7B DIPK1A DIPK1B DIPK2A DNAAF5 DNAJA1 DNAJA2 DNAJB11 DNAJC1 DNAJC10 DNAJC16 DNAJC3 DNAJC7 DOLPP1 DPM1 DPY19L4 DUSP9 ECE1 ECPAS EDEM3 EEF1A1 EEF1G EEF2 EFNB1 EFNB2 EGFL7 EI24 EIF2B3 EIF4A1 EIF4A2 EMC1 EMD ENO1 ERGIC1 ERLEC1 ERLIN1 ERLIN2 ERP29 ERP44 ESYT1 ESYT2 EXD2 EXOC7 EXT2 EXTL3 FADS1 FADS2 FAM3A FANCC FANCI FAR1 FARSA FASTKD2 FASTKD3 FASTKD4 FASTKD5 FBXO6 FDFT1 FECH FIGNL1 FKBP10 FKBP8 FLAD1 FOXRED2 FZD8 GALNT12 GANAB GAPDH GCDH GCN1 GGT7 GJA1 GLB1L2 GLMN GLT8D1 GNB2 GNPDA2 GOLPH3 GP1BB GPC4 GPC6 GPD2 GPHRB GPX8 GSR GTF2B H1-1 H2AC12 HACD3 HACL2 HADHA HADHB HAT1 HAX1 HEATR3 HIC2 HLA-A HLA-B HLA-C HLA-DRB1 HM13 HMOX2 HNRNPF HNRNPH2 HNRNPU HSD17B12 HSDL1 HSDL2 HSP90AA1 HSP90AB1 HSP90B1 HSPA1B HSPA1L HSPA2 HSPA4L HSPA5 HSPA8 HSPA9 HSPD1 HSPH1 HYOU1 IARS1 ICMT IKBIP IMMT IPO4 IPO5 IPO7 IRAK1 ITGAV ITGB1 ITM2B ITM2C JCHAIN KHSRP KPNA2 KPNB1 LAMTOR1 LBR LEMD2 LEMD3 LMAN1 LMAN2 LMBRD2 LMF1 LPCAT1 LPCAT2 LPCAT3 LPCAT4 LPGAT1 LRFN3 LRP10 LRPPRC LRRC59 LTF LYZ MAGT1 MAIP1 MAN1B1 MANEA MAT2A MCCC1 MCM3 MCM7 MFN1 MFN2 MLEC MLF2 MMP14 MMS19 MOGS MON2 MPDU1 MTCH2 MTHFD1 MTHFD2 NAP1L1 NAP1L4 NAXE NCDN NCLN NCSTN NDUFS2 NELFB NELFCD NEMP1 NGLY1 NICOL1 NLGN2 NME3 NOMO3 NPEPPS NPM1 NPTX1 NT5C3A NTPCR NUBP2 NUP188 NUP210 NXPH4 OAT OPA1 ORC4 ORC5 OS9 OTULIN OXA1L P4HB PAICS PARK7 PCBP1 PCBP2 PCDHB13 PCMT1 PCNA PDE3B PDHB PDIA3 PDIA4 PDIA6 PDK3 PDS5A PELO PGM3 PGRMC1 PGS1 PHB1 PHB2 PHGDH PIGG PIGK PIGX PIP PKM PKMYT1 PLD3 PLD4 PNPLA6 PNPLA7 PON2 PPIB PPM1F PPM1G PPP2CA PPP2R1A PPP2R2A PPP5C PPT1 PRAF2 PRDX1 PRDX2 PRDX4 PREB PRKCSH PRSS3 PSMC2 PSMC3 PSMC6 PSME2 PTK7 PTPMT1 PTPN1 PTRH2 PTX3 QPCTL QSOX2 RAB10 RAB34 RAB5C RABL3 RACK1 RAN RANGAP1 RARS1 RBBP7 RBM4 RCE1 RCN2 RDH11 RELCH RETREG3 RETSAT RFC3 RFT1 RHBDD2 RHBDD3 RHOT1 RHOT2 RIMOC1 RNH1 RORA RPL11 RPL14 RPL27 RPL27A RPLP1 RPN1 RPN2 RPS14 RPS16 RPS17 RPS18 RPS27 RPS27L RPS3 RPS4X RPS5 RPS7 RSAD1 RSPRY1 RTN3 RTN4 RUSF1 RUVBL1 RUVBL2 SAAL1 SCAMP2 SCAMP3 SCAMP4 SCAP SCD SDF2L1 SEC22B SEC61A1 SEC61B SEC63 SEL1L SELENOF SELENON SELENOS SERPINH1 SFXN4 SGCB SIGMAR1 SKIC3 SKIC8 SKP1 SLC16A1 SLC1A3 SLC1A5 SLC25A1 SLC25A11 SLC25A12 SLC25A13 SLC25A22 SLC25A3 SLC25A33 SLC25A4 SLC25A40 SLC25A46 SLC25A5 SLC25A6 SLC27A3 SLC27A4 SLC30A6 SLC33A1 SLC38A1 SLC38A7 SLC39A14 SLC39A7 SLC3A2 SLC6A15 SLC75A1 SLC7A5 SLFN11 SLITRK5 SMUG1 SPNS1 SPTLC1 SPTLC2 SQLE SRPRA SRPRB SSR1 SSR3 SSR4 ST7 STIM1 STIM2 STOML2 STT3B SUN2 SURF4 SYMPK SYNCRIP SYNE2 TAP1 TAP2 TARDBP TBC1D15 TBCD TCP1 TCTN3 TECR TELO2 TEX264 TFRC TGFBR1 TIMM23 TIMM29 TIMM50 TM7SF2 TM9SF1 TM9SF2 TM9SF3 TMCO1 TMED1 TMEM106B TMEM106C TMEM109 TMEM126B TMEM165 TMEM184C TMEM192 TMEM205 TMEM33 TMEM43 TMEM9 TMPO TMTC3 TMX1 TMX3 TMX4 TNPO1 TNPO3 TOR1AIP1 TOR1AIP2 TRIM32 TRIP13 TSC2 TTC13 TTI1 TTI2 TTYH3 TUBA1B TUBA1C TUBA3C TUBAL3 TUBB TUBB2A TUBB2B TUBB3 TUBB4A TUBB4B TUBB6 TUBGCP2 TUFM TXN TXNDC5 UBA52 UBAC2 UBE2G2 UBE3C UBE4A UBXN1 UBXN8 UGDH UGGT1 UMPS UNC45A USP30 VAPA VCP VDAC2 VTN XPO1 XPO5 XPO7 XPOT XXYLT1 YME1L1 YWHAQ YWHAZ ZDHHC13
Column: mmc1.xlsx-PLD3_Experiment_1-Gene_Symbol
Caption: Supplemental Table S1Complete peptide identification list for human PLDs and PA-based MS experiments

Genes (576): AAAS ABCB7 ABCD3 ABHD12 ACAT1 ACOT9 ACP1 ACSL1 ACSL3 ACTA2 ACTG1 ADAM15 ADCK1 ADGRL2 AGPAT1 AGPAT3 AHSA1 ALDH3A2 ALG1 ALG5 ALG8 ANKLE2 ANKRD13A ANXA2 APH1A ARCN1 ARF3 ARF4 ARL1 ARMC6 ARSA ASPH ATAD3A ATP12A ATP1A1 ATP1B3 ATP2A1 ATP2A2 ATP2B1 ATP2B4 ATP2C1 ATP5F1A ATP5F1B ATP5F1C ATP6V1A ATP6V1H ATXN10 AUP1 AZGP1 B3GALNT2 B3GAT3 BCAP31 BLMH BSG BZW2 C1QBP C1QL1 C6orf89 CALR CAND1 CAND2 CANX CCDC47 CCNYL1 CCPG1 CCT2 CCT3 CCT4 CCT5 CCT6A CCT7 CCT8 CDC50A CDIPT CDK4 CDKAL1 CDSN CEPT1 CERS1 CFL1 CHID1 CHP1 CHPF CHPF2 CIAO2B CIP2A CISD1 CKAP4 CLCC1 CLGN CLN6 CLPTM1L CLU CMTM6 CNIH4 CNNM3 CNP CNPY2 CNPY3 COL27A1 COL6A1 COMT COPA COPB1 COPB2 COPE COPG1 COX15 COXFA4 CPD CPT1A CSE1L CTPS1 CYB5D2 DCUN1D5 DDB1 DDOST DDX17 DDX20 DDX39A DERL2 DGKE DHCR24 DHCR7 DHRS7B DIPK1B DIPK2A DNAAF5 DNAJA1 DNAJA2 DNAJA3 DNAJB11 DNAJC10 DNAJC16 DNAJC7 DOLPP1 DPM1 DUSP9 ECPAS EDEM3 EEF1A1 EEF1G EEF2 EFNB1 EGFL7 EI24 EIF4A1 EIF4A2 EIF4A3 ELOVL7 EMC1 EMD ENO1 ERAP1 ERLEC1 ERLIN1 ERMP1 ERN1 ERP29 ERP44 ESYT1 ESYT2 EXD2 EXT2 EXTL3 FADS1 FADS2 FAF2 FAHD1 FAM8A1 FANCI FAR1 FARSA FASTKD4 FBXO6 FDFT1 FECH FKBP10 FKBP8 FLNB FOXRED2 FZD8 GALK1 GANAB GAPDH GCN1 GEMIN4 GET1 GGCX GGT7 GJA1 GLB1L2 GLMN GNAI2 GNB2 GOLPH3 GP1BB GPC4 GPD2 GPHRB GPX8 H1-1 H1-2 H2AC12 H2BC3 H4C1 HACD3 HACL2 HADHA HAT1 HAX1 HEATR1 HEATR3 HIC2 HLA-A HLA-B HLA-C HLA-DQB1 HMOX2 HNRNPF HNRNPH2 HNRNPU HSD17B12 HSDL1 HSP90AA1 HSP90AB1 HSP90B1 HSPA1B HSPA1L HSPA2 HSPA4L HSPA5 HSPA8 HSPA9 HSPB1 HSPD1 HSPH1 HYOU1 IARS1 ICMT IMMT IPO4 IPO5 IPO7 IRAK1 ITGAV ITGB1 ITM2B ITM2C KHSRP KPNA2 KPNB1 LAMC1 LBR LEMD2 LEMD3 LMAN1 LMAN2 LMBRD2 LPCAT1 LPCAT3 LPCAT4 LPGAT1 LRPPRC LYZ MAGT1 MAIP1 MAN1B1 MANEA MCCC1 MCM3 MCM7 MLEC MMAB MMS19 MOGS MON2 MPDU1 MTCH2 MTHFD1 MTHFD2 NAP1L1 NAXE NCDN NCLN NCSTN NDUFA9 NDUFB11 NDUFS3 NELFCD NEMP1 NGLY1 NLGN2 NME3 NOM1 NOMO3 NOP9 NPEPPS NPM1 NPTX1 NSUN2 NTPCR NUBP2 NUP210 NXPH4 OCLN OPA1 OS9 OXA1L P4HB PARK7 PBXIP1 PCBP1 PCBP2 PCDHA6 PCDHB13 PCDHB3 PCDHB8 PCK2 PCMT1 PDHB PDIA3 PDIA4 PDIA6 PDK3 PDS5A PELO PGM3 PGRMC1 PGS1 PHB1 PHB2 PHGDH PIGK PIGN PIGX PIP PKM PLD3 PLD4 PLOD1 PNPLA6 PNPLA7 PON2 PPIB PPM1G PPP2CA PPP2R1A PPP3CB PPT1 PRAF2 PRDX1 PRDX2 PRDX4 PRKCSH PRSS3 PSMC2 PSMC3 PSMC6 PSME2 PTDSS1 PTK7 PTPMT1 PTPN1 PTRH2 QPCTL QSOX2 RAB10 RAB13 RAB14 RAB29 RAB34 RAB5C RAN RAP1A RCE1 RCN2 RDH10 RETREG2 RETREG3 RETSAT RFC3 RFT1 RHBDD2 RHOT1 RHOT2 RIMOC1 RORA RPL11 RPL14 RPL27 RPL27A RPL7A RPLP1 RPN1 RPN2 RPS13 RPS14 RPS15A RPS16 RPS17 RPS18 RPS19 RPS2 RPS25 RPS27 RPS27L RPS3 RPS4X RPS5 RPS7 RSPRY1 RTN3 RTN4 RUVBL1 RUVBL2 SAAL1 SCAMP2 SCAMP3 SCAMP4 SCAP SCD SCD5 SDF2L1 SEC22B SEC61A1 SEC61B SEL1L SELENOF SELENON SELENOS SERBP1 SERPINH1 SFXN2 SFXN4 SGCB SIGMAR1 SKIC3 SKP1 SLC16A1 SLC1A3 SLC1A4 SLC1A5 SLC25A1 SLC25A11 SLC25A12 SLC25A13 SLC25A19 SLC25A22 SLC25A3 SLC25A33 SLC25A4 SLC25A40 SLC25A5 SLC25A6 SLC27A4 SLC2A1 SLC30A6 SLC33A1 SLC38A7 SLC39A10 SLC39A13 SLC39A14 SLC39A7 SLC3A2 SLC6A15 SLC75A1 SLC7A5 SLFN11 SLITRK5 SMAD9 SMUG1 SPNS1 SPTLC1 SPTLC2 SRPRA SRPRB SSR1 SSR3 SSR4 STC2 STIM1 STOML2 STT3A SUN2 SURF4 SYMPK SYNCRIP TAP1 TARDBP TBC1D15 TCP1 TCTN3 TECR TELO2 TFRC TGFBR1 THADA THEM6 TIMM23 TIMM29 TIMM50 TKFC TM7SF2 TM9SF1 TM9SF2 TM9SF3 TM9SF4 TMCO1 TMED1 TMEM106B TMEM109 TMEM126B TMEM131 TMEM131L TMEM165 TMEM205 TMEM33 TMEM43 TMEM9 TMPO TMTC3 TMX1 TMX3 TNFRSF1A TNPO1 TNPO3 TOR1AIP1 TOR1AIP2 TRABD TRAM1 TRIP13 TSC2 TTC13 TTC17 TTI2 TTK TTYH3 TUBA1B TUBA1C TUBAL3 TUBB TUBB2A TUBB2B TUBB3 TUBB4B TUBB6 TUBGCP2 TUFM TXN TXNDC5 UBA52 UBAC2 UBE3C UBE4A UBIAD1 UBXN8 UGGT1 UGGT2 UNC45A VAPB VCP VDAC2 VDAC3 VSIG4 VTN WFS1 XPO1 XPO5 XPOT XXYLT1 YIPF5 YWHAQ YWHAZ ZDHHC13 ZFPL1
Column: mmc1.xlsx-PLD3_Experiment_2-Gene_Symbol
Caption: Supplemental Table S1Complete peptide identification list for human PLDs and PA-based MS experiments

Genes (458): ABHD12 ACTA2 ACTG1 ADAMTS1 AGTRAP ANTXR1 ANXA2 APLP2 APMAP ARF3 ARF4 ARSA ASPH ATF6 ATP1A1 ATP2A1 ATP2A2 ATP5F1A ATP5F1B ATP5F1C ATP5MF ATP5PO ATP6AP1 ATP6AP2 B3GAT3 B4GALT1 B4GALT4 B4GALT5 B4GAT1 BKGD BLMH BLTP3A BPNT2 BRI3BP BSG C1QBP C5orf15 C6orf120 CALR CALU CAND1 CANT1 CANX CAT CCDC134 CCDC47 CCN2 CCT2 CCT3 CD109 CD276 CD44 CD63 CDIPT CDSN CERS2 CHD3 CHID1 CHPF CHPF2 CHST12 CKAP4 CLGN CLPTM1 CLPTM1L CLU CNPY2 CNPY3 COCH COL14A1 COL6A1 COLEC12 COLGALT1 COLGALT2 COMT CPA4 CPD CPT1A CPVL CRTAP CSE1L CSGALNACT2 CUTA CYB5B CYC1 DAD1 DDOST DDX21 DHCR7 DMBT1 DNAJB11 DNAJC10 DNAJC19 DNAJC3 DNASE2 DPM1 DPY19L1 ECM1 EDEM3 EEF1A1 EEF2 EIF3D EIF4A1 EIF4A2 EIF6 ELMOD2 EMC1 EMC8 EMD ENDOD1 ENO1 ENO3 ENTPD6 EPDR1 EPHX1 ERAP1 ERGIC1 ERGIC3 ERLEC1 ERLIN1 ERLIN2 ERMP1 ERO1A ERP29 ERP44 FAHD1 FAM3A FAM3C FAM8A1 FKBP10 FKBP9 FKRP FUCA2 FZD6 GAA GALNT12 GALNT2 GALNT4 GANAB GAPDH GBA1 GDF15 GDPD3 GET1 GET3 GGCT GGH GLA GLB1L2 GLG1 GLT8D1 GNAI3 GOLIM4 GOLT1B GP1BB GPC4 GPC6 GPHRB GPR107 GPR180 GPX8 H1-1 H1-2 H2AC12 H2BC3 H4C1 HACD3 HACL2 HBA1 HBB HIC2 HLA-B HLA-DQB1 HLA-E HM13 HMGA1 HNRNPA2B1 HNRNPR HNRNPU HSD17B12 HSP90AA1 HSP90AB1 HSP90B1 HSPA13 HSPA1B HSPA1L HSPA2 HSPA4L HSPA5 HSPA8 HSPA9 HSPD1 HSPH1 HTATIP2 HYOU1 ICMT IGF2R IKBIP ITGAV ITGB1 ITM2C JCHAIN KPNB1 LAMB2 LAMC1 LAPTM4A LBR LDHA LGMN LMAN1 LMAN2 LMAN2L LPCAT1 MAGT1 MAN1A1 MAN1A2 MAN2A1 MAN2A2 MBOAT7 MFGE8 MGAT1 MGAT2 MGAT4B MGST1 MLEC MOGS MTDH MYDGF MYH10 MYH9 NAXE NCCRP1 NCEH1 NCLN NCSTN NDRG1 NEMP1 NEU1 NME3 NOMO3 NUP210 NXPH4 OS9 P3H1 P3H2 P3H3 P4HA1 P4HA2 P4HB P4HTM PACC1 PBXIP1 PCBP1 PCCB PCYOX1 PCYOX1L PDIA3 PDIA4 PDIA5 PDIA6 PFN1 PGAP4 PGK1 PGRMC1 PGRMC2 PHB1 PHB2 PIGG PIGK PIGS PIGT PIGU PIP PKM PLCH1 PLD3 PLD4 PLOD1 PLOD2 PLOD3 PLP2 PLS3 PNP POF1B POGLUT1 POGLUT2 POMGNT2 POMK PON2 PPIB PPIC PPM1L PPT1 PRAF2 PRDX1 PRDX2 PRDX4 PRKCSH PRSS2 PRSS3 PRXL2A PSMA6 PTDSS1 PTK7 PTX3 QPCTL QSOX2 RAB14 RAB1A RAB5C RAB7A RAN RCE1 RCN1 RCN2 RECQL5 RER1 RFT1 RPL11 RPL12 RPL29 RPN1 RPN2 RPS14 RPS16 RPS18 RPS27 RPS3 RPS4X RUSF1 S100A14 SAR1A SBSN SCAMP1 SCAMP3 SCPEP1 SDF2 SDF2L1 SDF4 SEC11A SEC22B SEC61A1 SEC62 SEC63 SEL1L SELENOF SELENON SERPINH1 SFXN1 SGPL1 SGSH SLC16A1 SLC1A5 SLC25A1 SLC25A10 SLC25A11 SLC25A12 SLC25A13 SLC25A24 SLC25A3 SLC25A4 SLC25A5 SLC25A6 SLC2A1 SLC30A7 SLC35A2 SLC35B2 SLC39A14 SLC3A2 SLC75A1 SLC7A5 SPCS3 SPNS1 SPTLC1 SPTLC2 SRPRB SSR1 SSR3 SSR4 ST3GAL4 ST3GAL6 ST6GALNAC4 STARD3NL STC2 STIM1 STT3A STT3B SUMF1 SUMF2 SURF4 SYNCRIP SYNGR1 SYVN1 TCOF1 TCTN3 TECR TFRC TIMM23 TIMP2 TIMP3 TM7SF2 TM9SF1 TM9SF2 TM9SF3 TM9SF4 TMED1 TMED10 TMEM106C TMEM109 TMEM115 TMEM165 TMEM245 TMEM33 TMEM38B TMEM43 TMEM59 TMEM9 TMPO TMTC3 TMX1 TMX3 TNFSF9 TOMM22 TOR1A TOR1AIP1 TOR1AIP2 TOR1B TOR3A TPP1 TPST1 TPST2 TRIM72 TTC13 TUBA1C TUBB TUBB2B TUBB4B TWSG1 TXN TXNDC12 TXNDC16 TXNDC5 UBA52 UCHL1 UGGT1 UGGT2 UQCRC2 UQCRFS1 VAPA VAPB VCP VDAC2 VTN XXYLT1 XYLT2 YIPF5 YWHAQ ZMPSTE24
Column: mmc1.xlsx-PLD4_Experiment_1-Gene_Symbol
Caption: Supplemental Table S1Complete peptide identification list for human PLDs and PA-based MS experiments

Genes (638): AAR2 ABCA3 ABCC1 ABHD12 ACAA2 ACACA ACACB ACAD10 ACAT1 ACOT9 ACP1 ACSL3 ACTA2 ACTG1 ADAM15 ADGRL2 ADRM1 AFG3L2 AGK AGPAT1 AGPAT2 AHSA1 AIFM1 AK6 ALDH18A1 ALDH3A2 ALG1 ALG11 ALG14 ANXA1 ANXA2 APMAP APOL2 ARF3 ARF4 ARL1 ARL5A ARL5B ARSA ASPH ATP1A1 ATP1B3 ATP2A1 ATP2A2 ATP2B1 ATP2B4 ATP2C1 ATP5F1A ATP5F1B ATP5F1C ATP5F1D ATP5MF ATP5PB ATP5PO ATP6AP1 ATP6V1H ATXN10 AUP1 AZGP1 B3GAT3 B4GALT1 B4GAT1 BMP8B BRAT1 BZW2 C1QBP C1QTNF1 C2CD2 C5orf15 C6orf120 C6orf89 CAD CALR CAND1 CAND2 CANX CCDC47 CCDC62 CCT2 CCT3 CCT4 CCT5 CCT6A CCT7 CCT8 CD109 CDC50A CDIPT CDK4 CDS2 CDSN CEP19 CEPT1 CFL1 CHID1 CHP1 CHPF CHPF2 CKAP4 CLGN CLPTM1L CLSTN1 CLU CNNM3 CNP CNPY3 COCH COL14A1 COMT COPA COPB2 COPG1 COX15 COXFA4 CPT1A CPVL CRTAP CSE1L CTNND1 CTPS1 CUTA CYB5D2 DCUN1D5 DDOST DDX17 DDX21 DDX3X DDX3Y DHCR24 DHCR7 DHRS7B DHX15 DIPK2A DMBT1 DNAAF5 DNAJA1 DNAJA2 DNAJA3 DNAJB1 DNAJB11 DNAJB12 DNAJC10 DNAJC16 DNAJC3 DNAJC7 DNM2 DPM1 DRG1 DSTN DYM ECH1 ECPAS EEF1A1 EEF1G EEF2 EGFR EI24 EIF4A1 EIF4A2 EIF5A EIF5A2 EIF6 EMC1 EMD ENTPD6 EPDR1 ERAP1 ERLEC1 ERLIN1 ERLIN2 ERMP1 ERP29 ERP44 ESYT1 EXT2 FAF2 FAM114A2 FAM234B FAM3A FAR1 FARSA FASN FASTKD5 FBLN1 FBXO6 FDFT1 FIGNL1 FIS1 FKBP10 FKBP8 FKTN FLAD1 FLNA FLNB FN3K FNDC3A FOXRED2 FUCA2 GALK1 GALNS GALNT7 GANAB GAPDH GATD3 GBA1 GCDH GCN1 GFM1 GGT7 GLB1L2 GLMN GLT8D1 GLUD1 GMPS GNAI3 GNG4 GP1BB GPC4 GPHRB GPX8 GRB2 GTF2B GUF1 GYS1 H1-1 H1-2 H2AC12 H2BC3 HACD3 HACL2 HAT1 HAX1 HBB HDDC2 HEATR1 HEATR3 HELZ HLA-A HLA-B HLA-C HLA-DQB1 HLA-DRB1 HLA-E HM13 HNRNPF HNRNPH2 HNRNPK HNRNPM HPRT1 HSD17B12 HSDL2 HSP90AA1 HSP90AB1 HSP90B1 HSPA13 HSPA1B HSPA1L HSPA2 HSPA4L HSPA5 HSPA8 HSPA9 HSPB1 HSPD1 HSPH1 HYOU1 ICMT IGF1R IKBIP IMPA1 IPO4 IPO5 IPO7 IPO9 ISYNA1 ITGAV ITGB1 ITM2B ITM2C ITPA ITPRIP KDELR1 KHSRP KIAA2013 KLHL22 KPNA2 KPNB1 LAMB2 LARP4 LBR LDHA LDHB LMAN2 LMBR1 LMF1 LPCAT1 LPIN3 LRP11 LRPPRC LRRC1 LSM12 LYZ MAGED1 MAGED2 MAGT1 MAIP1 MAN1A2 MAN1B1 MAN2A1 MANEAL MAP2K3 MAPK1 MAVS MCCC1 MCCC2 MCM3 MCM7 MFGE8 MLEC MLLT11 MMP14 MMS19 MOGS MON2 MR1 MSH2 MSH6 MT-CO2 MTCH2 MTHFD1 MTHFD2 MTMR3 MYL6 NAXE NCLN NCSTN NDUFB10 NDUFS3 NEMP1 NGLY1 NKIRAS2 NME2 NME3 NOMO3 NOXA1 NPEPPS NPM1 NPTX1 NTPCR NUBP2 NUCLEOLIN NUDCD2 NUP210 NUP93 NXPH4 OLA1 OS9 P4HB PAM16 PANK4 PARK7 PBXIP1 PC PCBP1 PCBP2 PCCA PCCB PCDHA6 PCDHB13 PCDHB2 PCDHB3 PCDHB8 PCMT1 PCNA PCSK6 PDHB PDIA3 PDIA4 PDIA6 PDK3 PELO PFN2 PGAP1 PGRMC1 PGRMC2 PHB1 PHB2 PHGDH PIGG PIGK PIGN PIGS PIGU PIGX PIK3CD PIP PIP4P1 PKM PLD3 PLD4 PMPCB PON2 PPIA PPIB PPM1A PPM1F PPP2R1A PPP2R1B PPP2R2A PRAF2 PRDX1 PRDX2 PRDX4 PREB PRPS1L1 PRPS2 PRSS2 PRSS3 PRXL2A PSEN1 PSEN2 PSMA8 PSMB2 PSMC3 PTDSS1 PTK7 PTPMT1 PTPN1 PTPRK PTRH2 QSOX2 RAB14 RAB18 RAB1A RAB32 RAB34 RAB5A RAB5B RAB5C RACK1 RAN RAP2B RBM39 RCE1 RCN1 RCN2 RETREG3 RFC3 RFT1 RHOT2 RIMOC1 RNH1 RPL11 RPL12 RPL13 RPL22 RPL23 RPL24 RPL27 RPL29 RPL3 RPL31 RPL38 RPL4 RPL8 RPLP1 RPN1 RPN2 RPS10 RPS14 RPS15A RPS16 RPS17 RPS18 RPS19 RPS2 RPS20 RPS24 RPS27 RPS3 RPS4X RPS7 RPS8 RRAS2 RUSF1 RUVBL1 RUVBL2 SAAL1 SBSN SCAP SCARB2 SCO2 SCRIB SDF2 SDF2L1 SEC11A SEC22B SEC61A1 SEC61A2 SEC62 SEC63 SEL1L SELENOF SELENON SERPINB6 SERPINH1 SGCB SKP1 SLC16A1 SLC1A3 SLC1A5 SLC25A1 SLC25A10 SLC25A11 SLC25A13 SLC25A22 SLC25A3 SLC25A40 SLC25A5 SLC25A6 SLC27A4 SLC2A1 SLC33A1 SLC35F6 SLC39A14 SLC39A7 SLC3A2 SLC75A1 SLC7A5 SLFN11 SLIT2 SMUG1 SNRPB SNRPD3 SPNS1 SPTLC1 SPTLC2 SRPRA SRPRB SSR1 SSR3 SSR4 STIM1 STOML2 STT3A STT3B STUB1 SUCLA2 SUMF2 SUN1 SUN2 SURF4 SV2A TARDBP TARS2 TBC1D15 TCP1 TCTN3 TECR TELO2 TFRC TIMM17A TIMM23 TIMM50 TM7SF2 TM9SF1 TM9SF2 TM9SF3 TM9SF4 TMED1 TMEM106C TMEM147 TMEM165 TMEM33 TMEM9 TMPO TMPPE TMTC2 TMTC3 TMX1 TMX3 TNPO1 TNPO3 TOR1AIP1 TOR1B TOR3A TRAM1 TRAP1 TRIM8 TRIP13 TTC17 TTC3 TTN TTYH3 TUBA1C TUBA3C TUBA4A TUBAL3 TUBB TUBB2A TUBB2B TUBB3 TUBB4A TUBB4B TUBB6 TUBGCP2 TUFM TXN TXNDC5 UBA1 UBA52 UBE2G2 UBE2L3 UBXN1 UBXN8 UCK2 UGDH UGGT1 UGT8 UMPS UQCRC2 USP17L7 USP9X VCP VDAC2 VIM VPS45 VTN WLS XPO1 XPO5 XPOT XXYLT1 YIF1A YIPF5 YTHDF2 YWHAQ YWHAZ
Column: mmc1.xlsx-PLD4_Experiment_2-Gene_Symbol
Caption: Supplemental Table S1Complete peptide identification list for human PLDs and PA-based MS experiments

Genes (320): ABI1 ACACA ACP1 ACSL1 ACTA2 ACTG1 AFG3L2 AHSA1 AIFM1 AIP ALDOA ANKMY2 ANXA2 ARF3 ARF4 ARL1 ARL5A ATP1A1 ATP2A1 ATP2A2 ATP5F1A ATP5F1B AZGP1 BAG2 BAG3 BAG4 BAG5 BAG6 BPIFB1 CACYBP CAD CAND1 CAPZA1 CAPZB CAT CCT2 CCT3 CCT4 CCT5 CCT6A CCT7 CCT8 CDC37 CDC45 CDSN CELA1 CKAP4 CLU CNP COA7 COPA COQ8A CPA4 CPNE3 CPT1A CPVL CTPS1 CYFIP1 DCTN2 DDB1 DDI2 DDX17 DDX5 DHCR7 DMBT1 DNAJA1 DNAJA2 DNAJA3 DNAJB12 DNAJB14 DNAJB2 DNAJB4 DNAJB6 DNAJB8 DNAJC7 DPM1 EEF1A1 EEF1G EEF2 EFTUD2 EIF2S3B EIF4A2 ENO1 ESYT1 FAF1 FASN FIGNL1 FKBP4 FKBP5 FKBP8 FN3K GALK1 GAPDH GET4 GGCT GMPS GNAI2 GNAI3 GNAS GNB2 GPX4 H1-1 H1-2 H2AC12 H2BC3 H4C1 HACD3 HAT1 HAX1 HBS1L HDAC2 HERC3 HERC4 HNRNPK HNRNPM HNRNPU HPS6 HSDL2 HSP90AA1 HSP90AB1 HSP90B1 HSPA1B HSPA1L HSPA2 HSPA4 HSPA4L HSPA5 HSPA8 HSPA9 HSPB1 HSPD1 HSPH1 HUWE1 IGF2BP3 IL36G IMPDH2 IPO4 ISYNA1 JCHAIN KHSRP KIFBP KPNB1 KRT13 LDHB LPCAT1 LRPPRC LTF LYZ MAGED1 MAGED2 MCCC1 MCCC2 MCM3 MCM7 MMP14 MSH6 MTHFD1 MTHFD2 NAP1L1 NAP1L4 NCKAP1 NDUFS3 NME3 NPEPPS NTPCR NUDC PARK7 PC PCBP1 PCBP2 PCBP4 PCCA PCCB PCNA PDCD2 PDK3 PFAS PFKM PFKP PGRMC1 PHGDH PIH1D1 PJA2 PKM PLD5 PLD6 PLS3 POLD1 POLR2B PPM1A PPM1G PPP2CA PPP2R2A PPP3CA PPP5C PRDX1 PRDX2 PRDX4 PRKDC PRRC2C PRSS2 PRSS3 PSMA4 PSMA6 PSMA7 PSMA8 PSMB2 PSMB3 PSMC1 PSMC2 PSMC3 PSMC5 PSMC6 PSMD1 PSMD11 PSMD12 PSMD13 PSMD14 PSMD2 PSMD3 PSMD4 PSMD9 PTGES3 PTPN1 PYCR1 RAB18 RAB5C RAI14 RNH1 RPAP3 RPL11 RPL12 RPL14 RPL18 RPL22 RPL23A RPL24 RPL27 RPL29 RPL3 RPL6 RPL7 RPN1 RPS14 RPS15A RPS19 RPS27 RPS3 RPS4X RUVBL1 RUVBL2 SAR1A SEC61A1 SERPINB7 SF3B3 SKP1 SLC1A5 SLC25A22 SLC25A3 SLC25A5 SLC25A6 SLC3A2 SLC7A5 SMC2 SMC3 SMYD4 SQSTM1 SRPRB SSR1 ST13 STIP1 STUB1 STX17 TARDBP TARS1 TCP1 THTPA TIMM50 TM7SF2 TMEM165 TMEM33 TMPO TMX1 TMX3 TOMM70 TRABD TRAP1 TRIM32 TRIP13 TTC1 TTC4 TUBA1B TUBA1C TUBA4A TUBAL3 TUBB TUBB2A TUBB2B TUBB3 TUBB4B TUBB6 TUFM TXN UBA52 UCHL5 UCK2 UGDH UNC45A USP14 USP15 USP4 VAT1 VCP XPO1 XPOT YTHDF2 YWHAE YWHAQ YWHAZ ZNG1A
Column: mmc1.xlsx-PLD5_Experiment_1-Gene_Symbol
Caption: Supplemental Table S1Complete peptide identification list for human PLDs and PA-based MS experiments

Paper: PMC8864472 (part 2 of 3)
